Paper: PMC11712212
Gene lists read by software from the paper's tables and supplementary files (Rummagene). Names were converted to human gene symbols, whatever the organism studied; row order is not kept.

Column: SC-016-D4SC07379G-s004.xlsx-Impens_2014-Sites-Gene; SC-016-D4SC07379G-s004.xlsx-Impens_2014-Proteins-Gene; SC-016-D4SC07379G-s004.xlsx-Cellular_Component_Impens-Gene
Genes (226): ACIN1 ACTB ADAR ADNP2 ADSL AHNAK AHSA1 AIMP1 AKAP12 AKAP17A ALDOA ANLN ANXA1 ANXA2 ANXA5 ARHGDIA ATRX BAG3 BASP1 BAZ1B BCAS3 BCLAF1 BEND3 BHLHE40 BMS1 BRD4 BRD8 CAP1 CAVIN1 CCAR1 CCDC43 CCT8 CDC37 CDKN2AIP CHAF1A CHD3 CTTN DDX17 DDX19A DDX21 DDX5 DKC1 EBF1 ECPAS EEF1A1 EEF1G EEF2 EFTUD2 EHMT1 EXOSC10 EXOSC9 FGF2 FIP1L1 FKBP4 FLNA FNBP4 FOSL2 GMEB2 GNL3L GTF2I HDGF HMBOX1 HMGN5 HNRNPC HNRNPK HNRNPM HNRNPU HNRNPUL1 HPRT1 HSP90AA1 HSPA5 HSPA8 IFI16 ILF3 INTS4 ITGB1 JUNB KHDRBS1 KHSRP KNOP1 KRT17 KRT18 KRT8 KRT85 L3MBTL2 LMNA LPP LRRFIP1 LUC7L3 MAP4 MAP7 MDC1 MEAF6 MED7 MIDEAS MKI67 MRTFB MYO1B NACA NACC1 NASP NCOR1 NELFE NES NFAT5 NFIL3 NFRKB NHP2 NIFK NKTR NOLC1 NOP2 NOP58 NPM1 NR3C1 NUCLEOLIN NUMA1 PABIR1 PALM2AKAP2 PALMD PARP1 PAXBP1 PBRM1 PDCD11 PDLIM5 PES1 PFDN6 PGAM2 PHGDH PHIP PKM PLIN3 PNN POLR1G POLR3E PRDX1 PRP4K PSMD12 PSMD3 RAI1 RANBP1 RANBP2 RANGAP1 RBM26 RBMX RPL10A RPL13 RPL19 RPL3 RPL4 RPL5 RPLP0 RPS17 RPS2 RPS3 RRBP1 RREB1 RRP12 RRP15 RSF1 RSRC2 RUVBL1 SAFB SAFB2 SART1 SCAF11 SCAMP3 SERBP1 SETDB1 SETX SF3B1 SF3B2 SKP1 SMARCE1 SNIP1 SP3 SRBD1 SRP72 SRRM1 STAT1 STIP1 SUB1 SUGT1 SUMO2 SYMPK TCF20 TCOF1 THOC1 THRAP3 TMOD3 TOP1 TOP2A TP53BP1 TPI1 TRIM24 TRIM28 TRIM33 TRPS1 TUBA1B TWF2 UBA2 UBE2I UBE2K VAPB VIM VPS50 WDHD1 WDR12 WDR43 WIZ XRCC1 YEATS2 YLPM1 ZBTB20 ZBTB21 ZBTB7A ZBTB9 ZMYM4 ZNF148 ZNF24 ZNF445 ZNF451 ZNF462 ZNF644 ZNF800 ZNF827

Column: SC-016-D4SC07379G-s004.xlsx-Li_2021-Sites-Gene_names
Genes (145): AFG2A AKAP13 ALKBH1 ALPK3 APOBR ARHGAP42 ARHGAP5 ARL13B ART3 AZI2 BCLAF3 BLK BNC2 BORCS8 BRINP1 C9orf78 CAGE1 CASS4 CCDC110 CCDC150 CENPF CEP290 CHMP4A CKS1B CLIP1 CNTRL COG6 COLEC10 COP1 CPAP CPNE6 CUL4B CXorf65 CYLC1 DAAM1 DDX18 DDX42 DHX30 DPYSL2 EIF4G1 ENPP7 EXPH5 FAM120AOS FAM186A FNBP4 GABARAP GAK GCC2 GORAB GPC1 HGF HK2 HMMR HYDIN IL17RC IL7 INO80C KIAA0586 KIF4A KNOP1 LAMA2 LHX3 MACROD2 MAP1A MCF2L2 MRPL39 MRPS22 MRPS31 MYO1H NDUFS8 NET1 NQO1 NRDE2 NUP88 NUTM1 NYAP1 OR2T11 OSMR PCDHGB1 PDIA6 PDZRN4 PFKL PLEKHO1 POLA1 PPP1R12A PPP2R3A PRIM2 PRMT1 PRPF38B PRR12 RAB37 RAB3B RALGAPA1 RANBP3L RANGAP1 RASSF2 RBM26 RC3H2 RPL21 RPSA RSF1 RSRC2 RYR2 SCN5A SCNN1B SDCCAG8 SDHB SEMA3F SEMA6D SETBP1 SFXN2 SH2D3C SLC26A6 SPEF2 STAT1 STEAP2 STRN3 STXBP1 SUMO2 SYNCRIP SYNE1 TAF6 TANC1 TCEA1 TCF7L1 TDRD7 TEX11 TIGAR TIMM44 TIPRL TMT1B TOP2A TOPBP1 TP53BP2 TTC23 TTN TXNDC11 USP42 UTRN VPS13D WWC3 ZER1 ZFP1 ZNF804A ZZEF1

Column: SC-016-D4SC07379G-s004.xlsx-Li_2021-Proteins-Gene
Genes (146): AFG2A AKAP13 ALKBH1 ALPK3 APOBR ARHGAP42 ARHGAP5 ARL13B ART3 AZI2 BCLAF3 BLK BNC2 BORCS8 BRINP1 C9orf78 CAGE1 CASS4 CCDC110 CCDC150 CENPF CEP290 CHMP4A CKS1B CLIP1 CNTRL COG6 COLEC10 COP1 CPAP CPNE6 CUL4B CXorf65 CYLC1 DAAM1 DDX18 DDX42 DHX30 DPYSL2 EIF4G1 ENPP7 EXPH5 FAM120AOS FAM186A FNBP4 GABARAP GAK GCC2 GORAB GPC1 HGF HK2 HMMR HYDIN IL17RC IL7 INO80C KIAA0586 KNOP1 LAMA2 LHX3 MACROD2 MAP1A MCF2L2 MRPL39 MRPS22 MRPS31 MYO1H NBPF26 NDUFS8 NET1 NQO1 NRDE2 NUP88 NUTM1 NYAP1 OR2T11 OSMR PCDHGB1 PDIA6 PDZRN4 PFKL PLEKHO1 POLA1 PPP1R12A PPP2R3A PRIM2 PRMT1 PRPF38B PRR12 RAB37 RAB3B RALGAPA1 RANBP3L RANGAP1 RASSF2 RBM26 RC3H2 RPL21 RPSA RSF1 RSRC2 RYR2 SCN5A SCNN1B SDCCAG8 SDHB SEMA3F SEMA6D SETBP1 SFXN2 SH2D3C SLC26A6 SPEF2 STAT1 STEAP2 STRN3 STXBP1 SUMO2 SYNCRIP SYNE1 TAF6 TANC1 TCEA1 TCF7L1 TDRD7 TEX11 TIGAR TIMM44 TIPRL TMT1B TOP2A TOPBP1 TP53BP2 TTC23 TTN TXNDC11 USP42 UTRN VPS13D WWC3 ZER1 ZFP1 ZNF708 ZNF804A ZZEF1

Column: SC-016-D4SC07379G-s004.xlsx-Cellular_Component_Li-Gene
Genes (152): ADGRE1 AFG2A AKAP13 ALKBH1 ALPK3 APOBR ARHGAP42 ARHGAP5 ARL13B ART3 AZI2 BANP BCLAF3 BLK BNC2 BORCS8 BRINP1 C9orf78 CAGE1 CASS4 CCDC110 CCDC150 CENPF CEP290 CHMP4A CKS1B CLIP1 CNTRL COG6 COLEC10 COP1 CPAP CPNE6 CUL4B CXorf65 CYLC1 DAAM1 DDX18 DDX42 DHX30 DNAJC24 DPYSL2 EIF4G1 ENPP7 EXPH5 FAM120AOS FAM186A FNBP4 GABARAP GAK GCC2 GORAB GPC1 HGF HK2 HMMR HYDIN IL17RC IL7 INO80C KIAA0586 KIF4A KIF4B KNOP1 LAMA2 LHX3 MACROD2 MAP1A MCF2L2 MED29 MRPL39 MRPS22 MRPS31 MYO1H NBPF26 NDUFS8 NET1 NQO1 NRDE2 NUP88 NUTM1 NYAP1 OR2T11 OSMR PCDHGB1 PDIA6 PDZRN4 PFKL PLEKHO1 POLA1 PPP1R12A PPP2R3A PRIM2 PRMT1 PRPF38B PRR12 RAB37 RAB3B RALGAPA1 RANBP3L RANGAP1 RASSF2 RBM26 RC3H2 RPL21 RPSA RSF1 RSRC2 RYR2 SCN5A SCNN1B SDCCAG8 SDHB SEMA3F SEMA6D SETBP1 SFXN2 SH2D3C SLC26A6 SPEF2 STAT1 STEAP2 STRN3 STXBP1 SUMO2 SYNCRIP SYNE1 TAF6 TANC1 TCEA1 TCF7L1 TDRD7 TEX11 TIGAR TIMM44 TIPRL TMT1B TOP2A TOPBP1 TP53BP2 TTC23 TTN TXNDC11 USP42 UTRN VPS13D WWC3 ZER1 ZFP1 ZNF708 ZNF804A ZZEF1
